Paper: PMC10710265 (part 4 of 4)
Gene lists read by software from the paper's tables and supplementary files (Rummagene). Names were converted to human gene symbols, whatever the organism studied; row order is not kept.

Column: NIHMS1941929-supplement-8.xlsx-normalized_rep_1-Unnamed_11; NIHMS1941929-supplement-8.xlsx-normalized_rep_1-Unnamed_12
Caption: in 40S fractions, were reduced in the 40S ribosomes upon ZNF692 KO (Figure 7I; **Table S6**)
Genes (1746): AAMP, AARS1, ABCB1, ABCB10, ABCD3, ABCE1, ABCF1, ABI1, ABRACL, ACAA2, ACACA, ACAD9, ACADVL, ACAT1, ACBD3, ACBD5, ACLY, ACOT7, ACP1, ACSL3, ACSL5, ACTB, ACTG1, ACTG2, ACTN1, ACTN4, ACTR1A, ACTR2, ACTR3, ADAM10, ADD1, ADD3, ADPRS, ADRM1, ADSL, ADSS2, AFG2B, AFG3L2, AGL, AGPAT5, AGPS, AGR2, AHCY, AHNAK, AHSA1, AIDA, AIFM1, AIMP1, AIMP2, AK2, AK3, AK6, AKAP1, AKR1A1, ALB, ALDH16A1, ALDH18A1, ALDH1B1, ALDH2, ALDH3A1, ALDH3A2, ALDH7A1, ALDH8A1, ALDH9A1, ALDOA, ALDOC, ALG2, ALOX12B, ALOXE3, ALYREF, AMFR, AMPD2, ANAPC1, ANAPC5, ANAPC7, ANKFY1, ANKRD28, ANKRD36B, ANLN, ANO6, ANP32A, ANP32B, ANXA1, ANXA11, ANXA2, ANXA3, ANXA4, ANXA5, ANXA7, AP1B1, AP1G1, AP1S1, AP2A2, AP2B1, AP2S1, AP3D1, AP3M2, APEH, API5, APMAP, APOBEC3B, APOBEC3C, APOC3, APOD, APOL2, APRT, ARCN1, ARF4, ARG1, ARHGAP1, ARHGDIA, ARHGEF2, ARIH1, ARL1, ARL2, ARL6IP5, ARMCX3, ARPC2, ARPC3, ARPC4, ARPC5, ARPC5L, ASAH1, ASAP2, ASCC2, ASCC3, ASF1B, ASNS, ASPSCR1, ATAD3A, ATG16L1, ATG3, ATIC, ATP13A1, ATP1A1, ATP1B1, ATP1B3, ATP2A2, ATP2B1, ATP2C1, ATP5F1A, ATP5F1B, ATP5F1C, ATP5F1D, ATP5ME, ATP5MF-PTCD1, ATP5PB, ATP5PD, ATP5PF, ATP5PO, ATP6AP1, ATP6AP2, ATP6V1A, ATP6V1B2, ATP6V1E1, ATP6V1H, ATXN10, ATXN2L, AVEN, AZGP1, BACC1, BAG2, BAG6, BAX, BBOF1, BCAS2, BCL2L1, BEST1, BID, BIN1, BLMH, BLOC1S2, BLVRB, BOLA2, BOP1, BPNT1, BRAT1, BRK1, BSG, BTF3, BTN1A1, BUB3, BYSL, BZW1, C12orf57, C19orf25, C1QBP, C5orf22, C8orf33, CACYBP, CAD, CALM3, CALML5, CALR, CAND1, CANX, CAP1, CAPN1, CAPNS1, CAPRIN1, CAPZA1, CAPZA2, CAPZB, CARM1, CARS1, CASP14, CASQ1, CAST, CAT, CAVIN1, CBR1, CBX3, CCAR2, CCDC124, CCT2, CCT3, CCT4, CCT5, CCT6A, CCT7, CCT8, CD276, CD2BP2, CD44, CDC23, CDC27, CDC37, CDC42BPA, CDC42BPB, CDC5L, CDCP1, CDH1, CDH17, CDK1, CDK11A, CDK5RAP3, CDK7, CDSN, CDV3, CELF1, CEMIP2, CEP170B, CFAP57, CFL1, CFL2, CHCHD3, CHDH, CHMP2B, CHMP3, CHMP4A, CHMP4B, CHMP6, CHP1, CIAO2B, CKAP4, CKM, CKMT2, CLDN6, CLIC1, CLN6, CLNS1A, CLPX, CLTA, CLTC, CLU, CLUH, CMBL, CNBP, CNDP2, CNNM4, CNOT1, CNOT12, CNPY2, COA4, COASY, COG1, COG3, COG4, COG5, COG6, COLGALT1, COMMD3-BMI1, COMT, COPA, COPB1, COPB2, COPE, COPG1, COPS3, COPS4, COPS6, COPS7A, COPS8, COPZ1, COQ8A, COX5A, COX5B, COX6C, CPNE1, CPNE3, CPOX, CPSF6, CRK, CRNKL1, CROCC, CRYZ, CS, CSDE1, CSE1L, CSNK2A1, CSNK2B, CSTA, CSTB, CSTF2, CSTF3, CTBP2, CTNNA1, CTNNB1, CTNND1, CTPS1, CTSD, CTTN, CUL4B, CUTA, CUX1, CYB5B, CYB5R3, CYC1, CYCS, CYFIP1, CYP26B1, CYRIB, DAD1, DAP3, DARS1, DBI, DBNL, DBR1, DCAF1, DCAF7, DCD, DCHS2, DCTN2, DCTPP1, DDAH1, DDB1, DDOST, DDRGK1, DDT, DDX1, DDX17, DDX19B, DDX20, DDX21, DDX39A, DDX3X, DDX47, DDX49, DDX5, DDX56, DDX6, DECR1, DEFA1, DENR, DERA, DFFA, DHCR24, DHCR7, DHPS, DHX15, DHX29, DHX30, DHX36, DHX57, DHX9, DIABLO, DIMT1, DIS3, DLAT, DLD, DLST, DNAH6, DNAJA2, DNAJB1, DNAJB8, DNAJC7, DNM1L, DNM2, DNPEP, DOHH, DPM1, DPM3, DPP3, DPP9, DPYSL2, DRG1, DSC1, DSC3, DSG1, DSP, DSTYK, DTD1, DTYMK, DUSP12, DUT, DYNC1H1, DYNC1I2, DYNC1LI1, DYNLRB2, DYNLT1, EBP, ECH1, ECHS1, ECM1, ECSIT, ECT2, EDC4, EEF1A1, EEF1B2, EEF1D, EEF1G, EEF2, EFHD2, EFTUD2, EGFR, EHD4, EIF1AX, EIF2A, EIF2B3, EIF2B4, EIF2B5, EIF2S1, EIF2S3, EIF3A, EIF3B, EIF3CL, EIF3D, EIF3E, EIF3F, EIF3G, EIF3H, EIF3I, EIF3J, EIF3K, EIF3L, EIF3M, EIF4A1, EIF4A2, EIF4A3, EIF4B, EIF4G1, EIF4G2, EIF4H, EIF5, EIF5A, EIF5B, EIF6, EIPR1, ELAC2, ELAVL1, ELOC, ELP1, EMC1, EMC2, EMC3, EMC8, EMD, EML4, ENDOD1, ENO1, ENO2, ENO3, ENOPH1, ENPP6, EPB41L2, EPCAM, EPHA2, EPHX1, EPN1, EPRS1, EPS8L2, ERH, ERLIN1, ERLIN2, ERO1A, ERP29, ERP44, ESRP2, ESYT1, ETF1, ETFA, ETFB, ETHE1, EVPL, EWSR1, EXOSC10, EXOSC2, EXOSC3, EXOSC4, EXOSC5, EXOSC6, EXOSC7, EXOSC8, EXOSC9, EZR, F11R, FABP5, FAF2, FAM111B, FAM120A, FAM120B, FAM90A14, FAM91A1, FAR1, FARSA, FARSB, FASN, FASTKD4, FAT1, FAT3, FBL, FBXO22, FBXO30, FDFT1, FDPS, FDX1, FEN1, FERMT3, FH, FKBP1A, FKBP4, FKBP8, FLG, FLG2, FLII, FLNA, FLNB, FLNC, FNDC8, FSCN1, FUBP1, FXR1, G3BP1, G3BP2, G6PD, GAA, GABRA4, GALK1, GANAB, GAPDH, GARS1, GART, GATAD2A, GATC, GBA1, GBF1, GCHFR, GCLM, GCN1, GDA, GDI2, GDPD3, GEMIN4, GEMIN5, GET3, GET4, GFM1, GFPT1, GGCT, GGH, GIGYF2, GINS3, GIPC1, GLA, GLB1, GLG1, GLMN, GLO1, GLOD4, GLRX, GLRX3, GLRX5, GLS, GLUD1, GMPS, GNB1, GNB4, GNE, GNL3, GNL3L, GNS, GOLGA2, GOLGA3, GOLIM4, GOLM1, GOLM2, GORASP2, GOT1, GOT2, GPD2, GPHRB, GPI, GPRC5A, GPS1, GRHPR, GRSF1, GRWD1, GSDMA, GSR, GSS, GSTM3, GSTO1, GSTP1, GTF2B, GTF3C3, GTF3C5, GTPBP1, GYS1, H2AC20, H2BC21, H4C1, HACD3, HACL2, HADH, HADHA, HADHB, HAL, HARS1, HAX1, HBS1L, HCN3, HDAC1, HDHD5, HDLBP, HEBP1, HEBP2, HECTD1, HEXB, HEXIM1, HGH1, HINT2, HIP1R, HK1, HK2, HLA-A, HMGCS1, HNRNPA0, HNRNPA1, HNRNPA2B1, HNRNPC, HNRNPD, HNRNPF, HNRNPH1, HNRNPH3, HNRNPK, HNRNPL, HNRNPM, HNRNPR, HNRNPU, HNRNPUL1, HOMER3, HP1BP3, HPRT1, HRNR, HSD17B10, HSD17B12, HSD17B4, HSDL1, HSP90AA1, HSP90AB1, HSP90B1, HSPA14, HSPA1B, HSPA4, HSPA5, HSPA8, HSPA9, HSPB1, HSPBP1, HSPD1, HSPE1, HSPH1, HTATIP2, HUWE1, HYOU1, IARS1, IARS2, ICAM1, ICOSLG, IDE, IDH1, IDH2, IDH3A, IDH3B, IFITM2, IFRD1, IFRD2, IFT25, IGF2BP2, IGF2R, ILF2, ILF3, ILK, ILKAP, IMMT, IMP3, IMPDH2, INF2, INPPL1, IPO4, IPO5, IPO7, IPO8, IPO9, IQCF2, IQGAP1, IRF3, ISG15, ISOC1, ITGA2, ITGA3, ITGA6, ITGB1, ITGB4, ITGB5, JUP, KANK2, KARS1, KCMF1, KDELR1, KDM1A, KEAP1, KHSRP, KIF2A, KIF5B, KLF4, KNSTRN, KPLCE, KPNA2, KPNA3, KPNA4, KPNA5, KPNB1, KRAS, KTN1, LAMB1, LAMP1, LAMP2, LAMTOR1, LAMTOR3, LAMTOR4, LAMTOR5, LAP3, LARP1, LARP4, LARS1, LASP1, LCN1, LDHA, LDHAL6B, LDHB, LETM1, LGALS3, LGALS3BP, LGALS7, LMAN1, LMAN2, LMNA, LMNB1, LMNB2, LOC102724197, LONP1, LPCAT1, LRBA, LRP10, LRPPRC, LRRC1, LRRC40, LRRC47, LRRC58, LRRC59, LRRC8A, LRRFIP1, LSG1, LSM12, LSM2, LSM3, LSM7, LSM8, LSR, LSS, LTA4H, LTV1, LYRM7, LYZ, MAD2L1, MAGT1, MAL2, MALSU1, MAN2B1, MANBA, MAP1S, MAP4, MAP7, MAP7D1, MAPK1, MAPK15, MAPK1IP1L, MAPK8IP3, MAPRE1, MAPT, MARCKS, MARCKSL1, MARS1, MAT2A, MAT2B, MBOAT7, MCM2, MCM3, MCM4, MCM5, MCM6, MCM7, MCMBP, MCTS1, MDH1, MDH2, ME1, ME2, MED16, MED4, MEMO1, MGAT1, MGST3, MICOS13, MIF, MIOS, MIPEP, MKLN1, MLEC, MMS19, MOB1B, MOGS, MON2, MOV10, MPDU1, MPP4, MRM1, MROH5, MRPL1, MRPL10, MRPL11, MRPL13, MRPL15, MRPL16, MRPL18, MRPL19, MRPL22, MRPL23, MRPL24, MRPL27, MRPL28, MRPL3, MRPL37, MRPL38, MRPL39, MRPL4, MRPL40, MRPL41, MRPL43, MRPL44, MRPL45, MRPL46, MRPL48, MRPL49, MRPL50, MRPL53, MRPL55, MRPL58, MRPS14, MRPS2, MRPS22, MRPS23, MRPS27, MRPS28, MRPS30, MRPS33, MRPS34, MRPS35, MRPS9, MRTFA, MRTO4, MST1R, MT-CO2, MT-CYB, MT-ND2, MT-ND3, MT-ND4, MT-ND5, MT1E, MTA2, MTCH2, MTDH, MTERF4, MTFP1, MTHFD1, MTPN, MTREX, MUSTN1, MVP, MYADM, MYBPC1, MYC, MYG1, MYH9, MYL12B, MYL6, MYLK3, MYO1B, MYO1C, MYOF, NAA15, NAA25, NACA, NAE1, NAF1, NAGK, NAMPT, NAP1L1, NAP1L4, NAPA, NAPRT, NARS1, NASP, NCAPD2, NCAPG, NCAPH, NCAPH2, NCBP1, NCCRP1, NCEH1, NCKAP1, NCLN, NCSTN, NDFIP1, NDFIP2, NDNF, NDUFA10, NDUFA13, NDUFA2, NDUFA5, NDUFA6, NDUFA8, NDUFAF3, NDUFB1, NDUFB4, NDUFB8, NDUFC2-KCTD14, NDUFS1, NDUFS2, NDUFS3, NDUFS6, NDUFS7, NDUFS8, NDUFV1, NDUFV2, NECTIN2, NELFB, NEMF, NEXMIF, NFKB2, NHERF1, NIBAN2, NIF3L1, NIPSNAP2, NIT1, NLN, NLRP2, NMD3, NME1, NME2, NMT1, NOB1, NOMO3, NONO, NOP2, NOP58, NOSTRIN, NPEPPS, NPM1, NPM3, NQO1, NSDHL, NSF, NSFL1C, NSUN2, NUCB1, NUCB2, NUCLEOLIN, NUDCD1, NUDT21, NUDT5, NUP155, NUP210, NUP43, NUP93, NUTF2, NXN, NYAP1, OAT, OGA, OGDH, OLA1, ORC1, ORMDL1, OSBP, OSBPL8, OSTC, OTUB1, OXSR1, P4HB, PA2G4, PABPC1, PABPC4, PABPN1, PAFAH1B2, PAFAH1B3, PAICS, PAK1, PAK2, PAPSS2, PARK7, PARP1, PARVG, PAXX, PBDC1, PCBD1, PCBP1, PCBP2, PCCA, PCK2, PCMT1, PCNA, PCYOX1, PCYT1A, PDAP1, PDCD10, PDCD2L, PDCD4, PDCD5, PDCD6, PDCD6IP, PDCL3, PDE12, PDE4DIP, PDHA1, PDHB, PDHX, PDIA3, PDIA4, PDIA6, PDLIM5, PDXDC1, PDXK, PEBP1, PEPD, PES1, PEX13, PFAS, PFDN1, PFDN4, PFDN6, PFKL, PFKM, PFKP, PFN1, PFN2, PGAM1, PGAM5, PGD, PGK1, PGLS, PGM2, PGM3, PHB1, PHB2, PHF5A, PHGDH, PIGK, PIH1D1, PIK3R4, PIN1, PIP, PKM, PKP1, PKP3, PLCB3, PLD3, PLEKHA6, PLIN3, PLOD3, PLP2, PLS3, PLXNB2, PMPCA, PMPCB, PNP, PNPLA6, PNPT1, POF1B, POLD2, POLDIP2, POLE3, POLR1B, POLR1C, POLR1D, POLR2B, POLR2C, POLR2H, POLR2K, POLRMT, PON2, POR, PPA1, PPAT, PPFIA1, PPFIBP1, PPIA, PPIB, PPID, PPIF, PPIL4, PPM1G, PPP1CA, PPP1CB, PPP1R14B, PPP1R7, PPP2CB, PPP2R1A, PPP2R2A, PPP3CA, PPP4C, PPP4R1, PPP5C, PPP6R1, PPP6R3, PPT1, PRDX1, PRDX2, PRDX3, PRDX4, PRDX6, PREP, PRKAR1A, PRKAR2A, PRKCSH, PRKDC, PRMT1, PRMT5, PROCR, PRPF19, PRPF6, PRPF8, PRSS1, PSAP, PSAT1, PSIP1, PSMA1, PSMA2, PSMA3, PSMA4, PSMA5, PSMA6, PSMA7, PSMB1, PSMB2, PSMB3, PSMB4, PSMB5, PSMB6, PSMB8, PSMC1, PSMC2, PSMC3, PSMC4, PSMC5, PSMC6, PSMD1, PSMD11, PSMD12, PSMD13, PSMD14, PSMD2, PSMD3, PSMD4, PSMD5, PSMD6, PSMD7, PSMD8, PSMD9, PSME1, PSME2, PSME3, PSMF1, PSMG1, PSPH, PTBP1, PTBP2, PTCD3, PTDSS1, PTK7, PTMA, PTMS, PTPN1, PTPN23, PTPRB, PTPRK, PTRH2, PUF60, PURA, PUS1, PUS7, PVR, PWP2, PXN, PYCR1, QARS1, RAB10, RAB11B, RAB14, RAB18, RAB1A, RAB21, RAB27B, RAB2A, RAB5A, RAB5C, RAB7A, RAC3, RACGAP1, RACK1, RAD23A, RAD23B, RALY, RAN, RANBP1, RANBP10, RANGAP1, RAP1B, RAP1GDS1, RARS1, RB1, RBBP4, RBBP7, RBM12, RBM14, RBM39, RBM4, RBM42, RCC1, RCC2, RCN1, RCN2, RDH11, RECQL, RELA, RFC2, RFC3, RFC4, RFC5, RHOT2, RIC8A, RIOK2, RMDN3, RNASEH2C, RNF126, RNF170, RNH1, RNPEP, RO60, ROR2, RPA1, RPA2, RPA3, RPAP3, RPE, RPL10, RPL10A, RPL11, RPL12, RPL13, RPL13A, RPL14, RPL15, RPL17, RPL18, RPL18A, RPL19, RPL21, RPL22, RPL22L1, RPL23, RPL23A, RPL24, RPL27, RPL27A, RPL28, RPL29, RPL3, RPL30, RPL31, RPL34, RPL35, RPL35A, RPL36, RPL4, RPL5, RPL6, RPL7, RPL7A, RPL8, RPL9, RPLP0, RPLP1, RPLP2, RPN1, RPN2, RPRD1B, RPS10, RPS11, RPS12, RPS13, RPS14, RPS15A, RPS16, RPS18, RPS19, RPS2, RPS20, RPS21, RPS23, RPS24, RPS25, RPS26, RPS27A, RPS27L, RPS28, RPS3, RPS3A, RPS4X, RPS5, RPS6, RPS6KA2, RPS7, RPS8, RPS9, RPSA, RRBP1, RRM1, RRM2, RTCB, RTN4, RTRAF, RUVBL1, RUVBL2, S100A10, S100A11, S100A14, S100A6, S100A7, S100A8, S100A9, S100P, SACK1G, SACK1H, SACM1L, SAFB, SAMM50, SAR1B, SARNP, SARS1, SART3, SBDS, SBSN, SCAMP3, SDC1, SDC4, SDCBP, SDF4, SDHA, SDR9C7, SEC11A, SEC13, SEC16A, SEC22B, SEC23B, SEC24A, SEC24C, SEC61A1, SEC61B, SEC63, SELENBP1, SEPTIN11, SEPTIN2, SEPTIN8, SEPTIN9, SERBP1, SERINC1, SERINC5, SERPINB1, SERPINB12, SERPINB3, SERPINB6, SERPINC1, SERPINH1, SET, SETD3, SETD7, SF1, SF3A1, SF3B1, SF3B2, SF3B3, SF3B4, SF3B5, SF3B6, SFN, SFXN1, SGPL1, SGTA, SH3BGRL3, SH3GLB1, SHMT1, SHMT2, SHROOM3, SIGMAR1, SIL1, SKP1, SLC12A2, SLC16A1, SLC1A4, SLC1A5, SLC25A1, SLC25A11, SLC25A12, SLC25A13, SLC25A22, SLC25A24, SLC25A3, SLC25A5, SLC25A6, SLC2A1, SLC2A3, SLC35B2, SLC39A14, SLC3A2, SLC52A2, SLC75A1, SLC7A5, SLX9, SMAD2, SMARCE1, SMC1A, SMC2, SMC4, SMURF1, SNAP23, SND1, SNRNP200, SNRPA1, SNRPB, SNRPD1, SNRPD2, SNRPD3, SNRPF, SNRPG, SNX2, SNX5, SOD1, SOD2, SP1, SPATA2, SPATS2L, SPIN4, SPINT1, SPINT2, SPR, SPRR2D, SPRYD4, SPTAN1, SPTBN1, SPTLC1, SPTLC2, SQSTM1, SRBD1, SRI, SRM, SRP14, SRP68, SRP72, SRP9, SRPRA, SRPRB, SRSF3, SSB, SSBP1, SSR1, SSR4, SSRP1, STAM2, STAT1, STAU1, STIP1, STMN1, STOM, STOML2, STRAP, STRN, STRN4, STT3A, STT3B, STUB1, STX18, STX7, SUB1, SUCLA2, SUCLG2, SUGT1, SUMO3, SUPT16H, SURF4, SWAP70, SYNCRIP, SYNGR2, SYNJ2BP, SYPL1, TAB1, TADA2B, TAGLN2, TALDO1, TARDBP, TARS1, TARS2, TAX1BP3, TBC1D15, TBCA, TBL2, TBL3, TBX10, TCAF1, TCP1, TECR, TECTA, TELO2, TFB1M, TFG, TFRC, TGM1, TGM3, TGM5, THOP1, TIAL1, TIGAR, TIMCC, TIMM13, TIMM44, TIMM8A, TIMM8B, TJP2, TKFC, TKT, TLN1, TM9SF3, TMCC3, TMED1, TMED2, TMED9, TMEM106B, TMEM109, TMEM161A, TMEM165, TMEM167A, TMEM200A, TMEM33, TMEM38B, TMEM43, TMEM97, TMPO, TMSB10, TMSB4X, TMX1, TMX2, TNNC1, TNPO1, TNPO3, TOE1, TOMM20, TOMM22, TOMM40, TOMM5, TOMM70, TOR1AIP1, TPBG, TPD52, TPD52L2, TPI1, TPM3, TPM4, TPP1, TPP2, TPT1, TRA2A, TRAP1, TRAPPC3, TRAPPC4, TRAPPC8, TRIM28, TRIM32, TRIM56, TRIM6, TRIP13, TRMT1, TRMT112, TSLIG3B, TSN, TSR1, TST, TSTD1, TTC27, TTLL12, TUBA1C, TUBA4A, TUBB, TUBB2B, TUBB3, TUBB4A, TUBB4B, TUBB6, TUBB8, TUBG1, TUBGCP2, TUBGCP3, TUBGCP4, TUFM, TWSG1, TXN, TXNDC12, TXNDC17, TXNDC5, TXNDC9, TXNL1, U2AF1, UBA1, UBA2, UBA5, UBAP2, UBAP2L, UBE2N, UBE2S, UBQLN1, UBQLN2, UBR4, UBR5, UBR7, UBXN1, UCHL3, UCHL5, UFD1, UFL1, UFM1, UGDH, UGGT1, UGP2, UGT1A6, UMPS, UNC45A, UPF1, UQCRC1, UQCRC2, UQCRH, USO1, USP10, USP11, USP14, USP5, USP7, USP9X, VAMP7, VAMP8, VARS1, VAT1, VCL, VCP, VDAC1, VDAC2, VDAC3, VMA21, VPS13D, VPS26A, VPS29, VPS35, VPS51, WARS1, WDR1, WDR11, WDR6, WDR77, WFS1, XPO1, XPO4, XPO5, XPO7, XPOT, XRCC5, XRCC6, XRN2, XTBD1, YARS1, YBX1, YBX3, YIPF3, YIPF4, YIPF5, YTHDC2, YTHDF2, YTHDF3, YWHAB, YWHAE, YWHAG, YWHAH, YWHAQ, YWHAZ, YY1, ZC3H15, ZC3HAV1, ZCCHC8, ZFR, ZGPAT, ZNF292, ZNF415, ZNF574, ZNF622, ZPR1, ZSCAN25, ZW10, ZYX

Column: NIHMS1941929-supplement-8.xlsx-ribosomal_proteins_in_exp_1-2-Exp_1_in_blue_exp_2_in_black
Caption: in 40S fractions, were reduced in the 40S ribosomes upon ZNF692 KO (Figure 7I; **Table S6**)
Genes (99): EIF1AX, EIF2A, EIF2B3, EIF2B4, EIF2B5, EIF2S1, EIF2S3, EIF3A, EIF3B, EIF3D, EIF3E, EIF3F, EIF3G, EIF3H, EIF3I, EIF3J, EIF3K, EIF3L, EIF3M, EIF4A1, EIF4A2, EIF4A3, EIF4B, EIF4G1, EIF4G2, EIF4H, EIF5, EIF5A, EIF5B, EIF6, RACK1, RPL10, RPL10A, RPL11, RPL12, RPL13, RPL13A, RPL14, RPL15, RPL17, RPL18, RPL18A, RPL19, RPL21, RPL22, RPL22L1, RPL23, RPL23A, RPL24, RPL27, RPL27A, RPL28, RPL29, RPL3, RPL30, RPL31, RPL34, RPL35, RPL35A, RPL36, RPL4, RPL5, RPL6, RPL7, RPL7A, RPL8, RPL9, RPLP0, RPLP1, RPLP2, RPS10, RPS11, RPS12, RPS13, RPS14, RPS15A, RPS16, RPS17, RPS18, RPS19, RPS2, RPS20, RPS21, RPS23, RPS24, RPS25, RPS26, RPS27A, RPS27L, RPS28, RPS3, RPS3A, RPS4X, RPS5, RPS6, RPS7, RPS8, RPS9, RPSA

Column: NIHMS1941929-supplement-8.xlsx-ribosomal_proteins_in_exp_1-2-Unnamed_10
Caption: in 40S fractions, were reduced in the 40S ribosomes upon ZNF692 KO (Figure 7I; **Table S6**)
Genes (20): EIF2B3, EIF2S3, EIF3M, EIF4G1, EIF5A, RPL10, RPL10A, RPL17, RPL19, RPL22L1, RPL27, RPL27A, RPL9, RPLP0, RPLP1, RPS12, RPS14, RPS16, RPS17, RPS18

Column: NIHMS1941929-supplement-8.xlsx-ribosomal_proteins_in_exp_1-2-Unnamed_11
Caption: in 40S fractions, were reduced in the 40S ribosomes upon ZNF692 KO (Figure 7I; **Table S6**)
Genes (9): EIF4H, RPL11, RPL27, RPL28, RPL35, RPL36, RPLP2, RPS24, RPS26

Column: NIHMS1941929-supplement-8.xlsx-ribosomal_proteins_in_exp_1-2-Unnamed_12
Caption: in 40S fractions, were reduced in the 40S ribosomes upon ZNF692 KO (Figure 7I; **Table S6**)
Genes (10): EIF4A1, EIF4A3, EIF4H, EIF5, EIF5A, RACK1, RPL22L1, RPL29, RPL35A, RPS27L

Column: NIHMS1941929-supplement-8.xlsx-heatmap_RP_changed_in_40S-Unnamed_0
Caption: in 40S fractions, were reduced in the 40S ribosomes upon ZNF692 KO (Figure 7I; **Table S6**)
Genes (18): EIF2B3, EIF2S3, EIF3M, EIF4G1, RPL10, RPL10A, RPL17, RPL19, RPL22L1, RPL27, RPL27A, RPL9, RPLP0, RPS12, RPS14, RPS16, RPS17, RPS18

Column: NIHMS1941929-supplement-8.xlsx-heatmap_RP_changed_in_60S-Unnamed_0
Caption: in 40S fractions, were reduced in the 40S ribosomes upon ZNF692 KO (Figure 7I; **Table S6**)
Genes (8): RPL11, RPL27, RPL28, RPL35, RPL36, RPLP2, RPS24, RPS26

Column: NIHMS1941929-supplement-7.xlsx-BioGrid_and_Bioplex-yellow_common_with_Bioplex_or_Biogrid_purple_validated_by_IP-Western_blot_blue_letters_common_between_Bioplex_and_Biogrid_databases
Caption: proteins identified as ZNF692 interactors in databases such as Biogrid and Bioplex (Figure S5B; **Table S5**)
Genes (275): AGPAT5, ALYREF, APOBEC3G, ARL6IP4, ASF1A, ATP5F1C, AURKB, BCAS2, BUD23, C1orf35, C8orf33, CCDC137, CDC42, CFAP20, CHLSN, CHTOP, CIRBP, CNBP, COPA, COPE, CSNK1A1, CSNK2A1, CSNK2A2, CSNK2B, CSTA, CTU1, DAP3, DDX17, DDX47, DDX5, DHRS7B, DIMT1, DNAH17, DNAJC9, DNTTIP1, DPM1, EBNA1BP2, EIF2S1, EIF3B, EIF3I, EIF3K, EIF4A3, EIF6, ELAVL1, EMG1, ERI3, EXOSC4, EXOSC6, EXOSC7, EXOSC8, EZR, FAU, FBL, FEN1, FRG1, GDF15, GNL3, GTF2B, GTF2F1, GTF2F2, H1-0, H1-10, H2AC20, H2AZ2, H2BC18, H2BC21, H3-3A, H4C1, HACD3, HIBADH, HNRNPA0, HNRNPA1, HNRNPA2B1, HNRNPA3, HNRNPAB, HNRNPC, HNRNPD, HNRNPDL, HNRNPH3, HNRNPL, IMP3, KPNA2, KRR1, LLPH, LRAT, LUC7L, LUC7L2, MACROH2A1, MACROH2A2, MAGEB2, MAGT1, MAP4, MBD3, MRM1, MRPL1, MRPL10, MRPL11, MRPL13, MRPL15, MRPL16, MRPL19, MRPL2, MRPL21, MRPL22, MRPL23, MRPL24, MRPL44, MRPL47, MRPL48, MRPL49, MRPL50, MRPS11, MRPS14, MRPS15, MRPS18B, MRPS22, MRPS23, MRPS24, MRPS28, MRPS31, MRPS34, MRPS35, MRPS7, MRPS9, MRTO4, MTDH, MYO1C, NGDN, NHP2, NIFK, NOP2, NPM1, NSA2, NSUN4, NUCLEOLIN, NUDT21, NUFIP2, NUMA1, NUP107, PABPC1, PABPN1, PHB2, POLR1C, POLR2C, POLR2E, PPIH, PPP1CA, PPP1CB, PPP1CC, PRKRA, PRR11, PSMD4, PTRH2, PUSL1, RAD18, RAE1, RALY, RBM4, RBM8A, RBMX, RCL1, RPL10, RPL10A, RPL11, RPL12, RPL13, RPL13A, RPL14, RPL15, RPL17, RPL18, RPL18A, RPL19, RPL21, RPL22, RPL22L1, RPL23, RPL23A, RPL24, RPL27, RPL27A, RPL28, RPL29, RPL3, RPL30, RPL31, RPL32, RPL34, RPL35, RPL35A, RPL36, RPL36A, RPL37A, RPL38, RPL4, RPL5, RPL6, RPL7, RPL7A, RPL7L1, RPL8, RPL9, RPLP0, RPLP1, RPLP2, RPP38, RPS10, RPS11, RPS12, RPS13, RPS14, RPS15, RPS15A, RPS16, RPS18, RPS19, RPS19BP1, RPS2, RPS20, RPS21, RPS23, RPS24, RPS25, RPS26, RPS28, RPS3, RPS3A, RPS4X, RPS5, RPS6, RPS8, RPS9, RRP15, RSL1D1, RSL24D1, SEC61B, SFXN3, SLC25A1, SLC25A5, SLX9, SMNDC1, SNRNP40, SNRNP70, SNRPA, SNRPA1, SNRPB, SNRPD1, SNRPD2, SNRPD3, SRP14, SRP9, SRSF1, SRSF10, SRSF2, SRSF3, SRSF5, SRSF6, SRSF7, SRSF9, SSR1, STAU1, SYNCRIP, TBL2, TFB1M, TOMM20, TPD52L2, TRA2A, TRA2B, TRMT10C, U2AF1, U2AF2, WDR5, YBX1, YBX3, ZC3HAV1

Column: NIHMS1941929-supplement-7.xlsx-BioGrid_and_Bioplex-Unnamed_1
Caption: proteins identified as ZNF692 interactors in databases such as Biogrid and Bioplex (Figure S5B; **Table S5**)
Genes (53): ADCY10, ARK2N, ASTE1, BAZ2A, BRIX1, CEBPZ, CHLSN, DDX24, DDX27, DDX31, DDX54, FBXO11, GTPBP4, HIBADH, IFI30, IMP4, KBTBD8, KCTD5, MGA, NIP7, NMNAT1, NOC2L, NOP53, NSD1, NSD2, POLR1E, POP1, PRKRA, PRP4K, PUM3, PWP2, RAD18, RBM28, RBM34, REXO4, RPF2, RPL15, RPL26L1, RPL5, RPL6, RPS13, RRP1B, RRP8, RRS1, RSBN1, SORL1, SPTY2D1, STAT2, STAU1, SURF6, TRMT1L, USP9X, ZNF512

Column: NIHMS1941929-supplement-7.xlsx-BioGrid_and_Bioplex-Unnamed_2
Caption: proteins identified as ZNF692 interactors in databases such as Biogrid and Bioplex (Figure S5B; **Table S5**)
Genes (40): ADCY10, ARK2N, ASTE1, CEBPZ, CLTA, CRBN, CSNK2B, DDX24, DDX27, DDX31, DDX54, FBXO11, GTPBP4, HIBADH, HNRNPH1, IFI30, IMP4, KAT5, KBTBD8, KCTD5, MGA, NOP53, NPM1, NSD1, NSD2, POLR1E, POP1, PWP2, RAD18, RBM28, RBM34, REXO4, RPF2, RPL15, RPL26L1, RRP1B, RRP7A, SPTY2D1, STAT2, TRMT1L
